Paper: PMC5940770 (part 6 of 49)
Gene lists read by software from the paper's tables and supplementary files (Rummagene). Names were converted to human gene symbols, whatever the organism studied; row order is not kept.

Column: 41598_2018_25357_MOESM4_ESM.xlsx-Pathway_database-Unnamed_12
Caption: we queried the induced DE genes in the MSigDB database32. Nine of the top 1**5**  Supplementary table 5
Genes (1658): NLRC5 IAPP SLC16A10 MMP11 ADAMTS13 UPK1A ZAP70 GGA3 STAT3 SEC62 NUP205 ABCD2 BOLL MAPK9 CACNA1B CASP7 INHA IFI35 SMC1A CIAO3 MAL CASP6 SIRT1 HBZ FGF23 ANXA5 DNAJC1 KRAS CD24 BMPR1B TLR7 SH2B2 RASA1 CAV2 PDP1 PDK2 TSC1 EIF2AK1 CD81 MDM4 CRYM EIF4A3 MAP4K2 SCN2B GRIN2B HLA-DQA2 CASP8 MAP3K7 KNL1 P2RY4 SLC5A6 RAB22A DNER ATP5MF DPM3 CDKN2B PDIA2 ADAMTS8 NUP133 PTPRM ZRSR2 ABCA8 PANK4 ORC6 HLA-B ATP8A2 KCNC4 MAP2K1 FCRL2 FOLR1 PLA2G2D CD4 AHR CCL20 HDAC5 GTF2F2 GALNT7 GABBR1 ADRB3 IL31RA CSF2RB SNCAIP SLC30A3 CLN3 IKBKB SRCIN1 AKAP5 CDH10 GPX2 B4GALT2 FOXP3 PF4 BDNF FAS KHDRBS1 TRA B3GALT5 APP FGF1 NCAN GLI2 CALML5 MAP1S ZBTB32 GRHPR POLA1 CDH13 PPOX RPP40 F2RL2 KLK3 CDC25C CEP192 PEX3 NBN HELLS ATP6V0C BRAP SOCS1 AIF1 SLC13A4 HDAC4 ADCY7 ABCC3 SRPRA ARHGAP5 MYO1A E2F4 CDC26 CPOX FGFR3 LCP2 HLA-A GPX1 FGF9 DEGS1 CHST6 KIFAP3 HCFC1 ALDH9A1 HMGB1 MYO9B ANGPTL3 HLA-DRB1 EZH2 BCAR1 ALG1 PSMA3 CCL11 IL4I1 IL2 SLC44A4 CD3D CTDP1 COL4A4 ADCYAP1R1 HPSE2 NOD1 RAP1B PER1 B3GNT3 GMPPA NOTCH4 ITLN1 PICK1 CENPF IL9 IFNGR2 ECHS1 ATP1A3 CYP21A2 SPRR1A ASB11 CARTPT AP3B1 PCDHB2 CAP1 ALS2 SLC2A3 SPRR1B AP2B1 SEC22A ARCN1 PIK3CD CNOT6 SLC39A2 FIGNL1 GRIN2A CUL1 DDX56 ARHGEF18 ERBIN CHRM3 XBP1 PREX2 BUB1B NR1H4 PFKL ETF1 CA2 SDHB PIGU EGF TDO2 XRCC6 VCAM1 LCK MED22 BAG1 ATM CTH HLA-DPA1 KLHDC3 CD40LG CROT GUSB MUTYH CREBBP CDCA5 CTDNEP1 OSBP KCNS1 CHST12 DBP CLEC7A SERPINB10 VIPR1 CYP2C18 ETFA GTF2F1 DERL1 ADORA3 PPP1R12B UBE2N TRPC7 CLDN17 ANAPC5 POLR3C CYP3A7 APBB2 PI4KA MEF2A UCHL1 ANG CAND1 SORBS1 FGF3 EIF2S1 RTN4RL1 STUB1 GTPBP4 IL17A CFI CLCN4 SLC2A5 HLA-DRB3 AGGF1 SLC39A4 EPB41L2 INTS8 AVPR1B ATP5F1E TYK2 IL3 MAPRE1 CCL27 GOPC KCNIP2 NMBR DNASE2 ARPC5 ABCC2 MPP3 ERCC2 COX7B ARID1A PSMA5 CYP11B2 LYN EIF4G1 COL3A1 SOX15 PROC CCL2 AKT1S1 ADCY8 FYB1 CRISPLD2 EDA FOXD4 GABARAP GFPT1 UGGT2 SUPT16H MAPK3 ABCB10 PDCD7 FLNA ARPC1B CEBPG PRKCA GRK3 DDAH1 DOCK4 FGFR1 ALK UBE3C ECH1 NCOA6 ALG8 NUDT4 SH2B1 SLC6A6 SI NFKB1 UGCG ADIPOR2 DPYSL5 FKBP6 SOD1 PTK2 DHX38 ALDH1L1 BMP6 CALML6 PIK3C2G PRKCI CNKSR1 LMTK2 DPM2 CTSG GPAA1 AQP2 MEST APC BCL6 HUS1 NELFB EXO1 TH STIM1 ALDOB HTR7 HARS1 MAPT TJP1 NR1I3 CYP27B1 KPNA1 TREX1 MCM6 TPPP MASP2 TNFSF12 APCS HSD11B1 ATP5F1B SLC15A1 ANXA2 ALOX5AP ARF1 RELA NPEPPS GABRG2 NUP37 DPYD SULF1 GADD45A STAT6 GTF2H4 TNFSF13B CD33 EP300 GJA3 MRE11 BACE2 ADRA2B CDK5RAP2 CDKN1B ATP2A3 CD79B MAN1C1 PRIM2 BCL10 ZNF473 CHRNA2 FGF22 FGG FOXO3 PPP2R5B MPI SUMF1 CHRM2 JAK3 B3GALNT1 ARPP19 SET VPS9D1 MTHFD2L CACNA1F BMAL1 PAFAH1B3 EXOSC4 PIGK NFATC2 ABCB8 LPAR2 CEP250 AKT1 KCNK6 CIDEA EPS15 PFKFB1 NMNAT2 GTF3C4 SMAD3 INPPL1 INHBA EIF2B5 ABL1 SIRPG CTSL CDC25B AMY1C CD86 LEP ALDH2 UBE2G2 ABCB1 IKBKG MDFI EIF1B SFTPD GINS1 CHRNE DUSP4 UGT2B4 DDAH2 NRXN3 ARID4A FGD6 STX10 DIABLO ST8SIA5 B4GALT1 EIF1 LSM4 TUBE1 GMFB BPY2 CAPZA1 BCLAF1 AP2M1 CA5B GML AKTIP PTPRC CAPN3 ATF6 CA5A NSD3 GNB3 PPARD S100A12 RFC3 MED13 ARHGEF10L NDUFA9 HSD17B4 COL4A2 ENOX2 KCNMB2 MCM5 PRKACA DGKQ DDX3Y SCAMP3 AP1G1 CHEK2 COPE ALDH7A1 SIRT3 DUSP9 ELOC TSSK6 MTA3 CYTH2 JMJD7-PLA2G4B F7 AP2A1 CDA VARS2 BUB1 LAMTOR5 CYC1 CARD11 POLR3K ACVRL1 ORC5 LEF1 TRAF6 SFN RFX1 ABL2 POLR2H CLN5 CDKN1A TDG CACNA1G B3GALT4 RAB3A HLA-DMA SLC6A2 RAPGEF3 AP4E1 POLD2 NDOR1 CPSF3 CYCS EXOSC8 FYN TEP1 IRF7 TGM3 GMPS PRKAR2B PRKG2 SIGIRR MRPS22 PSEN2 UGT1A9 PITPNM1 DDR1 IP6K1 BLVRB YKT6 CDC45 USP12 PIGA CHP2 TPD52L1 FGD5 FADD FLT1 NEBL UCN ACTN4 MIP KCNA6 TONSL SLU7 NDE1 ME3 RGS3 PRKAG3 ANAPC7 STAU1 CASP10 UGT1A4 ITGB1 PIGH SLC1A7 B4GALT5 OPTN AGT ASH2L ADAM12 EGR1 MAPK8IP2 NMI FGF5 GRB2 F12 MAGEE1 SEC61B ETHE1 CHST5 ARAP1 SLC22A6 CACNA1C FZR1 ATP4A PAK2 HDAC2 GNG11 GCGR KCNMB1 MSH2 MAP2K4 ELOA2 EPHA5 PPP2CA CD3G MON2 CYP27A1 EPYC TLN1 KCND3 CASP3 NUSAP1 UBP1 SLC5A2 CPT1A RAB3GAP1 MAP2K6 ATP6V1A ATR EXOSC2 CNTN2 DMBT1 CDK1 KIF2C ADAP2 SMARCE1 SLC2A8 NCOR2 ZBTB16 EIF2B3 BAG4 ASH1L ELOVL4 LATS1 MYD88 HDAC11 POLR2A ECE2 KCNK7 KLK8 GHSR NCBP1 NOP56 APOBEC2 CAMK2B MTMR1 PSENEN CETP TNP1 DHODH STX1A MED1 AIMP1 CLASP1 NOTCH1 UGT2B28 PCBP4 GTF2H1 NSD1 INCENP PLCB1 LATS2 CHRNA5 FCGR1A ITGA2B COIL AGPAT2 EIF2S3 ARHGDIA HMBS RAC1 ME1 CD3E SULT1E1 ANAPC10 IL6 CIRSR H2AC14 RAB35 LARGE1 ALDH1B1 LMNA PEX2 HIF1A RPP30 CYP3A43 GCK SLC7A8 TBX3 ATP7B C9 LDHA CACNA1S MICB IL2RG FARSB DYRK1A AKT3 C6 PRKAG1 HIPK2 NECTIN1 PNP ATP1A4 BID DHX8 CYP2E1 NUDT21 PRKACB PCCA GNG10 TNFSF13 VKORC1 NF1 PLCE1 MED16 FIS1 ACE IGF2 NCK2 IL18 IDH3A DMBX1 PTGER1 CD28 BMP10 TGFBR1 NT5C1A PPT1 CHEK1 ALG3 PRG3 FEN1 CSTF2 SLC39A1 CDH1 BTRC EREG GPC1 NKX2-6 SLC3A1 CHPF2 IL12A GNA15 IL10 NEXN RHOB GALNT2 ERCC5 C3AR1 NAGK GLCE YWHAH FSCN1 TRIM23 EEF1E1 CSNK1D GSTM3 CDC42EP5 GABRR2 OPN4 NTRK1 RIPK1 DNMT3B UCN2 MAP3K1 ALAS2 SKP2 S100A11 MRPL52 DOP1A RIGI XPO1 FGD1 RAP1A CHRNB3 FZD1 GBP4 EIF2AK3 ADM SLC1A3 GMPR2 P2RY12 CCNT1 NOS3 IFNA21 AP2S1 ATRX GNAQ ELANE DAPK1 CITED2 AP1M2 HACL1 HS2ST1 ST8SIA4 GNE HELZ2 PTGER2 GTF2A1 TOPORS APOA2 COL15A1 CAMKK1 AVPR2 MAP2K2 BRD8 IL2RA ITGAM NCKIPSD AP1S1 GEMIN7 CASP1 FOS LIPC APOC3 IL27 MAN2C1 APBB1 SSTR2 SUV39H1 CACNB1 PURA NRAS FOXL2 POLB MAPK8 EDEM1 COLQ PRKAR1A C3 EVL CD2 NAP1L1 AP1S2 CC2D1A ITGB5 IL5 FLOT1 MGST3 DVL1 NPM2 CALCR ABHD5 DUSP11 ODC1 IL6R SLC18A1 CSGALNACT2 DNM2 TRB HS3ST3A1 ANKRD27 BAX EID1 AMIGO1 CDC42 E2F5 AIFM3 PML MYH11 F13B OSM GBA3 MAP4K1 ARHGEF2 PI4K2A MIF HLA-DQA1 CYP2C19 NCBP2 MALT1 RDH11 DDX21 IZUMO1 GHRL MCEE HGD GNAI1 TRIM28 ATP5MC3 SEMA6A PDE4D RAD51B CDS2 TIMELESS ALKBH3 GAA NUP155 ALOX15 ATN1 EIF4EBP1 IRAK1 ATP6V0A2 PIGB AFF4 EID2 ACSL3 VCL MSMO1 GSTZ1 TUBA1B CYP4A11 HDAC3 COX4I2 NDUFS1 COQ2 PLA2G4C CACNA2D1 KAT2A ALOX12 BRSK1 PEPD COL14A1 TNNC1 H2AC8 CAPNS1 CNOT8 RAD51 RPTOR CAPRIN2 DSN1 NCR1 AVPR1A HFE ARG1 LRPAP1 GP5 CCNH AQP3 EIF2B2 MEF2D NLRP2 CLDN2 GNG5 AGRN OAZ2 GNB4 FEZ1 DPM1 SRSF5 PPP1CA SLC16A1 MAPK8IP1 SERPINF1 PDGFA GTF2H3 POLR3G EIF2B4 PITPNM3 NGF RFC5 ACOT12 HNRNPUL1 IFI6 PRELP SPRR2E ATIC F2R IDI1 ABCC1 FADS1 EIF3A GRIN1 ARPC5L MAP3K8 GRP NTHL1 ATF3 CCL13 MOB1B RPL15 IDH2 SREBF1 GAMT DBF4 DAXX CDK6 CENPP UPP1 ARL8B EIF4E2 CYB5R2 TUBA3D HCK ATP1A1 NUP214 BATF3 SNRPD1 CLTC PDE4C CFHR1 BMF KIF5B SEPSECS FBP1 ACOT1 CD160 PPP2R2A DCX KAT6A SMAD4 PAK1 RAD17 POLR2E ACR IFNA2 PSMA8 CEP57 AHCY LCN1 DNMT1 H2AZ1 ACADVL LPL MAPK1 SOS1 EYA2 GOT1 CHST14 BDKRB1 ATP7A ATP5IF1 SYTL4 CDKN2D AHSG ACOT9 FECH NLGN1 PHOSPHO1 STAT5B CBLC BARD1 CYP11A1 CLIP1 CDC42EP2 E2F1 CLEC4M ATP6V1B1 PRIM1 APOA4 GDF9 MTMR2 ACSL6 TGFB2 CIITA MTOR MAPK14 NFYA SPINK5 COL4A5 SPTBN1 MYL9 HNF1B PPARG PIK3CG PRKAR2A APOL3 AMPD1 CCL18 ASF1A GMNN MCM4 GRM8 DDX43 CYTH4 MED4 PCDHB10 PCYT2 MYDGF GNA14 PSMD12 PFDN2 AUH PABPC1 GJB4 PPID DUSP7 AGER PSMA1 TNFSF10 ADRA1A NFAM1 OLA1 ERRFI1 ACD CALM3 FGF10 SPG21 ARF6 MTX2 RP1 MYO6 SCN7A CYP51A1 CBLB SELP ATP6V1B2 CRKL NID2 NAGA NDUFS3 GNAI3 TLR9 BMPR2 IL3RA CDK5RAP1 DEGS2 VAMP2 TMSB4Y BBC3 TUBG1 MNAT1 ZFYVE9 TESC FMOD HLA-C GNAS CD9 MRGPRX2 AZU1 TOP2A PGR FBXW7 ATP11B KIF11 AP3S1 MAP4K5 EZR PLXNA1 IFNK CKS1B NFKB2 TSPO ADCYAP1 PKHD1 CD7 ATP2C1 TPM2 GPR143 CALR CDH24 MAPKAPK3 CA4 ERCC8 ARL4C HNRNPA2B1 ATP5ME SLCO1B3 CACNA2D2 BMP1 GNGT1 POLR1C CDH15 CAT FSHR PPP2R1B ANAPC13 IFNA7 CCKBR BRCA1 GSK3B PAFAH1B1 FGD2 RAB8A ARFIP1 PDGFRA DEFB103A CYP39A1 EGLN1 KRT2 ARHGAP27 CCNB1 CCNE1 ASAH2 CCT4 PRKAB1 CDC20 AIFM1 COL18A1 PICALM NUP160 CYP26A1 ASL SLC25A6 NUCB2 ADAM10 ATG4B DYRK3 MGAT2 FBXO5 CYP2C9 CHRNB4 CLASP2 ERCC4 GPT2 EDN1 GABBR2 CALM1 DFFA HLA-DPB1 AKAP4 AKR1C4 EDA2R SF3B4 MED24 FYRD1 JUN IPO5 ADAMTSL4 BCR SLC1A1 ALG5 NME1 ABCD3 ITPR1 GALNS RAD50 POLD3 ARHGAP4 PRNP PAOX XPO6 HSPB2 APOBEC3F CARD9 AGPAT4 HSPA5 AKT2 IFRD1 SLC29A3 GNG2 NR3C2 PRKCSH PLA2G2E POLR2F ABCD4 IPO7 SLC1A4 INHBB AQP10 CCKAR EXT1 BNIP3 GSTA3 GCNT4 SLC20A2 RAB6A IFNA1 FSTL1 ARHGAP35 CCDC88A DLG1 RPS27A MYH9 CD47 GTF2E2 GNG3 CACNB2 EHMT1 NOP14 DPYSL3 GSN LEFTY1 H4C16 PNPLA3 IL17F CXCR4 POLH MYOM1 CBX5 CDKN2C LY96 FNTA FPGS FGF4 EBI3 PLCB2 DUSP8 AGO3 MGAT4A H3-3A MYH10 BPTF CREB1 CDK2 CARM1 CCL8 LAMC1 FBN2 ADAMTS1 MYL2 HAT1 LHB STAB2 ACVR1 SLC46A1 PGAM2 STARD3 DDB2 PAG1 SLC25A15 CCM2 SIRT2 ARHGEF17 ARHGAP12 KAT7 PLAT CDK11A CCND3 PIK3CA CHST9 EGFR MVD GRIN2C AKR1B10 CRHR2 ALDH4A1 PCM1 UBA52 SRSF2 ADRA1B IL11 SLC17A4 BCO1 SLC34A1 SLC15A4 PCYT1B ERBB2 TAS2R5 PPP3CA ARPC3 ADRA1D SLCO4C1 TAF7 MBIP POLR3B SLC30A5 JAK2 SPHK1 AQP7 MSTO1 PPP1R7 MC4R PRDX2 CYP19A1 CASP9 THY1 MCM8 CDKN2A TLR3 HRAS P2RX1 AGMAT DAZ1 CADM1 PYCARD CCNA1 PDF EXOSC7 IL12RB1 BIRC2 FBXL3 SPR PDE3A UBB MMP14 SIKE1 ACTN2 URI1 TRAF7 TP53BP2 MAD2L2 IL1RN ATP6V0E1 IL12B JAG1 CCNC MARS2 F11R POLR2C PSMA6 ST6GALNAC4 SRC GGT1 SOD2 HTR6 CSTF3 PSMB4 CTBP2 SHC1 UGT1A10 HMGB2 DUSP6 DERL3 EDNRA STAT2 CLCNKA TLR8 ITGB3 SURF1 PCNA KAT6B H1-7 HK2 PARVB CSK G3BP1 NHEJ1 SELL KCNE5 SGMS1 ARHGAP1 ARSJ OR10A6 RB1 ELOVL6 ITGA1 ACTL6A PAM DPH3 GANC ADCY6 NLRC4 AP3B2 CNOT7 HK1 CWC15 ADH5 NLRP3 AP1G2 AGTR2 PIP4K2B IL4 SLC17A1 ADORA2B ABCF1 CISH PPARGC1A ASRGL1 POP4 CDK5 LIG4 SMAD2 GNG13 TAS2R43 SNTB2 ARHGEF3 IL21 PLA2G2F DTYMK ALB TKTL1 CHRM1 IGF1R SLC6A11 FKBP1A ASNS TXN DHCR7 F2 SPRR2D SERPINB2 PDIA3 KCNMB4 CALB1 ARNT2 ST6GAL1 PIK3R1 ATP6V1C1 DEFB1 FANCE FCN2 POLR2I ERCC3 STX4 FOXO1 MAP3K11 IGFBP3 DTX2 ADRB2 ASMTL AXL ALDH3B2 NUP107 HSP90AA1 ADCY9 CA7 GPS1 COX11 NDP PFKM CDK5R1 CHODL CPB1 PSMA4 RHOT1 RAD21 CACNA1A ASIC3 ALG6 CLP1 CD79A SLC8A1 PSMA2 ROBO1 ABCB7 ENPEP ALDH5A1 KGD4 DEFB106B PPP2R5A NSDHL APOL2 GCLM NMUR1 CHRM5 EXOSC9 AIP APTX CDC123 FGF6 FBXL5 COPG1 SEC11C CHRNA3 CDK4 MDH2 CHI3L1 JMY GALK2 CAMK2A DEFB118 MYL11 ATF7IP C1GALT1 MLH1 RRAGA ITGAL API5 PPM1B EZH1 TAS1R1 NF2 MBNL1 MYL3 GNG12 APOF GPD1 DBNL GLMN CHAF1A ACTL7A VAV1 ACOX3 CDC23 RNASE2 SMG5 USH1C AKR7A2 ARHGEF12 NCK1 SAG BTG4 MYO7A INPP5J EIF4E KCNAB3 NRDC CD74 BIRC3 NFKBIL1 HLA-DMB SH3GLB2 ADRB1 BSN P4HB TPT1 NFKBIA RNF135 GNAI2 LMX1B CANX SSR2 SCG5 CSRP3 NOD2 FANCG AGPAT1 HYAL2 POLG2 PPAT ALDH1A3 PROS1 GTF2H2 PLA2G7 DLD RDH12 EPRS1 SHROOM3 GCHFR CCND1 DGKB CLCF1 RALB NGFR ADORA1 NPM1 F10 MDM2 MRPS11 NCALD ATP5MC2 TNFSF14 ERN1 KIF22 RGCC SCN9A KAT8 PIGO LCMT1 APOA5 IL13RA2 NLRP12 DCP2 RRAS ADAM22 SLC47A2 AXIN1 RAF1 ANAPC2 PIKFYVE TMPRSS3 DDX3X POP7 MMP9 RXRA TP53 CBL PTEN GCLC COPG2 DOHH SLC14A1 CYP7B1 SLC35A3 KIF3B ADRA2C KEL ACOX1 MUC3B CLDN18 ACTR2 BCOR MRPS16 CYP46A1 SCAF11 CLCA1 CPD AKAP10 RTCA PLEC COL17A1 ELK1 C5AR1 CDC16 CETN1 AP3S2 TBX1 COX8A

Column: 41598_2018_25357_MOESM4_ESM.xlsx-Pathway_database-Unnamed_13
Caption: we queried the induced DE genes in the MSigDB database32. Nine of the top 1**5**  Supplementary table 5
Genes (1622): TOP2A CCL21 PPT1 GCLC HLA-DRB5 DEGS2 GPS2 GNG7 CDKN1B JAML VAPB C1GALT1C1 ARPC4 ADM FURIN FGA AP1M2 SHTN1 TRNAU1AP CXCL12 UBA52 ARID1A HK1 ATXN3 PTGDS MYL4 RPA1 ADCYAP1R1 SCUBE1 SPRR2F FADS1 HLA-DQA2 NCBP2 AP1G2 MCM7 NCKAP1 ARL2 INPP5K TTF2 ASNS GTF2H4 DYNLRB1 B4GALT6 CCNE1 UGT2A1 TP53 TXNIP ACOT2 SOCS3 STAT4 TBC1D10A HSD3B7 CLEC7A NLRP12 NFKBIE DNMT3A RELA FLT4 ECH1 ACTB CA5B ANAPC11 ITGB3 RAC1 CASR PSMA7 SLIT2 TPD52L1 RAD50 MYH9 CCND2 BMPR1B B4GALT1 GRM4 KAT8 SLC16A2 AOAH CCNB2 CACNA1C FBXL5 PIK3C3 FGF3 COL4A5 CDK1 PSEN1 ASF1A MEF2C PSIP1 EXOSC1 AGPAT2 CNTN1 PDIA2 POLR2G AMD1 CLIP1 HABP2 MEIS2 CLDN20 BMPR2 LRPAP1 MGAT4A DAZL MED30 SLC8A1 H2BC5 CFLAR ABCG1 BIRC2 ARF1 SLC40A1 KRT3 CDKN2D EPN1 SLC44A5 CMPK1 NFKBIA PRKACB HMGB1 ABCC1 CDC42EP4 CCL11 FDPS SRD5A2 STAG3 AHSA1 LTC4S MGAT4B PKD2 ANAPC4 CAMKK2 PLCB2 PSMB1 CACNB1 DYRK2 CASK SNTG1 CYP2C8 DAD1 CA6 CLCA2 UBE2L3 FCGRT PIGC CUL1 GTF2F2 H2BC1 TRAPPC4 SIRT1 SAA1 IFNK SPTAN1 CUL2 DEFB127 HDAC6 NDUFS4 UGT2B4 PLAU SELP AIMP1 CYFIP1 MYO10 TSNAX RAD9A EDA2R FGFBP1 CTDP1 DTX3 PGGT1B ALDH6A1 RHOA ATP6V1C2 BRAF TONSL EIF4G2 RETSAT CHUK TIAM1 ATP5MC2 NFYB PDE3B PER2 CD24 CPT1A KCNMB2 CDKN2A CPSF7 COX7C PTPRC MOB1B ARHGAP15 NSUN2 ATP6V0D1 GANC GSTM4 IFNA10 MRE11 NEBL CYP1A1 INTS11 PSENEN INSR CLDN1 GRIN2C CDKN3 ACVR1B ATP1B1 CALCR CD80 AMBP DPP4 SCAP F2R FGD4 FGFR2 TSC2 MCM6 BAD P2RY6 MSH4 RDH12 STAB1 ATP4A CDKN1C RABEP1 MAP3K10 HLA-DMB INHA ERO1A ISG20 ATP4B CDH18 HRAS ASB12 USP8 TRAM1 SLC30A5 AOX1 NOP58 TREX2 SPRY2 IL3RA STAT3 RPP30 AP2A2 MALT1 ALDH9A1 ADRA1D SLC3A2 HLA-DMA ERRFI1 ANG SLC34A3 FAR1 PLCE1 CDKN2C TPH1 CHSY1 PDC SNAP23 BAG4 MKNK1 MED17 TNFRSF11A ITGAX ARHGEF18 ECSIT CD14 CBLC PDE10A MTMR6 FGD2 CA5A SAT1 GABARAPL1 PEX14 CDK2 IPO8 CDA ADAM22 NSF IRAK3 ALOX5AP STX11 B3GALT5 PIGB F12 ARFIP1 ALDH2 CTNNB1 IL20 ATG4C RPP38 EIF1AX JUN PKMYT1 AP3D1 CLASP2 ENPP2 FOXP3 CSNK2A1 EXOSC8 TREH ASIC4 GCLM RNF7 FCN3 RPTOR VLDLR UGT1A5 STUB1 MSH3 CSK COL4A6 RASA1 ASMTL FASLG IDH3A ECI2 CASP3 SLC1A5 CNOT7 DTX1 GPR143 E2F5 MRPS24 DPYSL4 BRCA1 HPS4 RIPK3 PRUNE2 ABCD4 AP2M1 SLC1A2 NOS3 KCNE2 HLA-B PPP2R5A CYP39A1 COL1A2 NDUFS2 CBL CYTH3 IL4 PXN BCKDK ADH6 LEFTY2 ATP5IF1 CADM3 UQCRC1 BMP7 ACSL4 CA8 COL4A1 DUSP7 PRC1 GLUD1 EXOSC9 ERAP2 MAP2K4 CCKBR LIPA MYOZ2 APOE GATM DOP1B DOCK2 CHAF1B CAMK2D TLN2 BDKRB2 CCNE2 PIGK CD47 GTPBP4 CSTF3 GTF2F1 CACNA1D CLCF1 BAX ACTR3 MYO1A ATF5 PSMA2 POLA2 CDC6 CCNO HACL1 NOG MDFI SECTM1 FOXO3 LYN CCND1 PROS1 ERC1 PLXNA2 GNG4 HDAC4 DDX20 H2AC4 NR4A3 BCOR ALB TRIM15 ANAPC2 FGF1 NFKBIB GPS1 RAD17 IFNA8 PLA2G2E CDK5 PDGFRA PPM1D CCT6A SORBS1 COX5A PLA2G2F ATP7B DUSP12 FEZ2 ASH2L GMFG HCLS1 ISL1 DPH3 MBL2 CIITA CNOT2 P4HB TUBA4A UGT1A1 TPP1 SERPINE1 SPCS1 IMPG1 HLA-DRA PPCDC CXCR6 SULF2 NFKB1 DCTD POLR2D FARS2 CNTN4 SLC16A10 NRAP CDH3 DDO TRIO PARP1 TRAF2 APC2 GAB1 RHOT2 SSR3 CHRM3 TGFBRAP1 ALDOC ATP5PF IL12RB1 CACNB2 NGF SLU7 CPB2 CCS CCNH TSHB NEFL KCND3 ATP5PB ALX1 CACNA1E UPK1A APOA4 TBXT CDC45 PSMA6 GNAQ SH3KBP1 GPX1 MAP1S EIF2B4 PYCR1 NDUFS1 SNRPD2 INHBA CNTNAP1 PRKCA TAP2 UNC93B1 ALDH1A3 CYP8B1 ALOX15B ITGB1 CRTAM ANOS1 GP1BA ATP5F1C CYP2R1 B3GNT4 KIFC3 MACROH2A1 ATR RIPK1 ATP6V0E2 AK5 RPS27A COIL NUP188 SLC34A2 ALS2 F8 RFX3 STEAP2 KIF23 TIMM50 EPS8 TOPBP1 RAB3GAP2 EPC1 ADCY8 NECTIN2 OPHN1 CMKLR1 LRPPRC ECEL1 CETP IGFALS RARA ATP6V0A4 ARHGDIA EIF2A POLR2F PTPRN DMD AIF1 MYH11 CPSF1 KIF4A TCN1 ERCC3 FGFR4 HLA-DQA1 ABCF1 ADORA2B ANP32A ETFB ABCB5 BMP2 CHRNA1 SLC17A5 PSMA3 SLC25A22 PI4K2B TJP1 WEE1 ATP2B1 NDE1 AGTR1 CHST13 C7 DDB2 PTK2 FGF6 CYP11B1 NUP133 ADAP1 SCG5 SAC3D1 BRCA2 KIF25 MAPK8 GNG13 CDH1 NUP210 DGKD GNB5 RAD54B NHERF1 ADORA2A SPTBN2 NCOA3 CDKN1A CENPQ DNAJC19 UROD POLR2J MANBA ARPC2 CCDC88A UQCRB DAXX CORO1A SLC6A20 CACNB3 CC2D1A RAMP1 SERPINC1 ARHGEF11 SYT1 GHRL RIPK2 GALNT3 HNRNPC SUV39H2 KITLG ATP5MC3 E2F2 HS3ST1 ATF4 B4GALT3 APBB2 IARS1 KDR ARHGAP27 AHR RAP1B SMAD3 IDH3B IGHMBP2 NCK2 ALG6 CALM3 CEPT1 CROT NOTCH4 EREG GNG3 EPM2A PFKL FOXC2 SLC6A8 AP1S3 GUK1 SEC63 AKT3 SDHC TRB ITLN1 MYL12B ADCY7 CHRD ST6GALNAC6 GMIP CXCR4 PRKAR2B RAD1 LMNB1 NLK TGM2 GNAI3 CDCA8 CHRNA4 MYO18B ANKRD27 SH2B3 CHST11 ECM2 GPR17 DDX43 CCL2 CLCNKA PIGP BMP1 TBX1 IL10RA CENPE LYPLA1 EGFR CDC26 CUBN CIAO3 ANAPC7 CALML6 CD19 SMPX AP2S1 RALBP1 IKBKG ARRB1 ATP5PD PFKP DPM2 BRDT ADRB1 DLK1 BACE2 TLR7 POLR3C CDK5RAP1 LDB1 ADIPOQ KPNA3 GPHN PCK1 CLN6 CYP2F1 PGM3 TRIM25 CYP1B1 MMP13 PCDHB11 SLC2A8 SLC2A9 EID2 PABPC3 CASP8 EIF5A CALML3 SFTPB CD276 FABP1 GABBR2 IL2RB AMPD2 FGD6 COL13A1 APOB LIG4 SEC11A CFHR1 PRKACG ARNT2 IL18 GFPT2 EDNRA COPG2 TIPIN SMURF1 IGFBP3 USP21 HTATSF1 IFNA4 CHRM5 UAP1 CYB5A ERN1 ACOT12 FBXO4 CPT1B ABCA9 EVL HLA-DRB1 PABPN1 PNPLA8 AVPR2 IKBKB BCLAF1 XPO7 PNKP MED1 CASP14 FN1 CAT BAAT DSCAML1 RCC1 RHEB BUB3 CREB3 ST3GAL1 CAP2 THRAP3 SELENOS FANCF B3GNT5 APBA1 GCK DCP1A CASP9 EIF2B5 CAPZB POLR1A B4GALT7 GALT IL12A MPO STXBP1 SCP2 BMAL1 AQP9 KAT6B HUS1 KCNAB1 DIABLO ENO1 ATP6V1C1 ARHGEF4 HLA-C HCRTR1 PPP2CB DHX38 GNAI1 CDKN2B GSTA4 TNP1 EXO1 GRIN2B HSP90AA1 PGRMC2 EZR ALDH3A2 FEN1 NUP35 SST CHST6 CNOT8 FGF5 LGALS13 TLR8 NMBR ARHGEF1 COPA MAN2A1 GLI3 ALDH4A1 TPM3 SMG7 NPY HMGN1 VCAN NPM1 HTR7 FCN1 POLR3D HNRNPA1 HLA-DPB1 OGG1 CACNA1H CYP2C19 CERK CPOX DHX8 SLC7A9 SLC29A4 CRIPTO BAIAP2 GINS2 PDIA3 HPRT1 SHROOM2 COL4A3 GALNT8 NEIL1 AIFM2 KCNK9 DHRS9 CASP7 ELOVL7 TGFB1 SOD1 DCT EXOSC5 COL16A1 GPX3 RGS4 CDK4 CLDN19 ANGPTL4 CD34 AKT2 CDC23 KIT ADAM10 PCSK1 PRDX4 MFN2 CCL14 MUC5AC GZMA CYP7A1 ADIG SPRR2E PPIE SPRR1B NPHP4 GMPPB PTGER3 PIK3CB CTBP1 ATP1A2 NUP153 TP63 DPYD LMOD1 AKR1B1 UGGT1 PPAT SLC14A2 ADAR DDX19B MAPKAP1 MAPK8IP2 SMAD4 TAS1R2 EP300 ARAP3 ADRB3 SOS1 SLC22A7 APOBEC3G CBLB AKT1 CEBPG SLC39A5 ST8SIA2 CCL28 S100B MAPK10 TOPORS ETS1 NBN STAU2 MYC KIF3B FGF23 POLH DHRS2 GLRA1 HMGCR CTSB ABCC5 PFDN4 TAMM41 MARCKS ALDH1B1 CSNK1D SNAPC2 FARP2 CREG1 ADIPOR1 TUBA1C CD3G DDAH2 FBXO5 APOC2 ACHE FGFR1 HNF4A UGCG FSCN2 NUP107 ST6GALNAC5 PKDREJ PDS5B GCGR YBX3 SPHK1 CARTPT SLC18A2 ADCYAP1 EZH2 FOXL2 PDK3 PPP2R5D SNRNP200 LSM10 CAPN5 SLC25A3 ATP5MG MIA3 VIP GNPDA1 PTK2B ACAA1 ADCY9 ARHGAP5 MAP3K1 MEN1 HIBADH DDX54 BMP4 ACTN3 SHC2 KIF3C ZNF148 RPL17 GTF2A1 ATP1A4 GABRG3 JMY CDK11B GNB4 PPP2R2B IFI6 ATP5F1A CDC42 PSMD13 DHX58 GNAS B3GALT2 GRIN2A MAP4K5 ELL3 SARS2 GP9 FOXH1 IL1A LIF ESRRA NLRP1 DCPS ELAVL1 EIF4EBP1 MAPT AP3B1 PCDHB3 VAC14 POLR1D ASH1L CA9 TYROBP BIRC6 ARFIP2 CYP3A4 ESR1 MAZ IRAK1 COPG1 SYK CTSG PAFAH2 GJA4 FNTA ARSK RAF1 HOXA7 LPA CCNB1 DDR2 API5 TARBP2 PLA2G3 MAGOH NOP56 TNF ACTL7B SMAD2 IDI2 CR1 COX15 HDC TEP1 PLA2G4A FGF8 HPD CDC25C ACSL1 ARIH1 GYG2 POLB DMBT1 IL3 INTS9 KAT2B MED26 DEFB107A ACADM RHOT1 CTSZ FAF1 BCAR1 DPYS CD2AP ADPRH PDP2 NLRX1 LAT2 RBPJ NNT NUSAP1 SERGEF NEU3 MAP3K7 TSG101 NOD1 PDZK1 ADORA3 RERE CSNK1A1 MYL11 SKP1 USE1 ELK1 FGF10 CREBBP BTRC CHRNA6 NF1 CAP1 RAD51 NTRK1 NFE2L1 TAF1 ABCC3 ANK1 TNFSF15 NFX1 MYLK HDAC2 SCN3B IL13 IP6K2 E2F1 ARHGAP35 PDE4D SPARC BRD2 RTN4RL2 SUMF2 GJB5 MYOZ1 SCNN1A ATP7A CACNA2D1 ARHGEF16 IL27 SCN9A ATF1 PSMA5 NME1 CLCNKB ATP6V1B1 EIF3G PTPA MBD4 CKLF HS2ST1 SLC6A12 PSMA1 ARL4D PHKA2 NTM EBF1 H1-7 IL5 EXOSC3 EIF2B3 POLD1 ATF7IP MAOA TSFM BNIP3L ENPP7 MRPL55 HS3ST3B1 GOT2 PIK3R1 EIF3C EIF3B PRKAR1B NMNAT3 EIF4G1 IPO7 ACE CD79B DDX11 BUB1B F2 CAMP RIMS1 POLR3G MMP1 CYP3A5 AGPAT5 MYEF2 CDH13 ALG8 AKT1S1 ACAT1 ATG4A DEFB103A FGF17 RAP2B CACNA2D3 GGT5 TPD52 LEPR PLA2G4D SLC25A12 SULT2A1 PSMB5 ADRA2A CSNK1E PRG3 ANGPT2 GAST RUNX2 H2AX MAPK7 RAPGEF2 MAP7 DKC1 SOCS1 CDCA5 RFNG RALGDS PRKAR2A AXL GBP5 COL10A1 MTX2 GPAT4 PARD3 LYVE1 ARAP1 EXT2 ATXN1 EPHB2 NAP1L2 CASP1 ITGB2 RSF1 IL12RB2 POLI ICOS RAB14 CWC15 CIDEA NMUR2 MUC4 UGT1A3 PIK3CA MED14 GTF2H3 PSMA4 AGT STX5 CCR5 FXYD2 AXIN1 KCNMB3 RHO DZIP3 MYH6 DDX23 EIF4B ACOX2 NLRP3 MAP2K1 RTP3 SLC15A1 PPARA CCL5 FECH ELOVL5 MYO7A HK2 CDK6 KAT6A PEMT P2RY13 PEX26 MAPK11 KPNA1 ABCB10 MED12 POLD3 CHRM2 KDM4A PML HK3 DNAJB11 MCM5 DUSP6 POLR2A PLSCR1 SLC35B1 TTPA TNNI3 APOA5 SORBS3 SYNJ1 FYN ARCN1 SULT2B1 TAS2R5 AVPR1B LSM5 POP7 LATS1 PRKACA NME1-NME2 CD79A GPAA1 MAP3K13 ANGPTL3 MRPS18A NEK11 NOD2 TJP2 NT5C3A CARD8 PI4KB COPZ1 CHRND RNASE3 EIF2AK3 EGF SPRR3 CEP250 SRSF6 FUT8 CTSS GNS SEMA6D KCNE1 ASL NFATC3 BCL2 SART1 FKBP1A APOA1 NMUR1 ATM HNRNPDL WASF1 DEDD2 BACE1 NARS2 AVPR1A MAP2K3 ERBB4 CLASP1 SMAD7 BMP10 FYB1 SLC17A7 SLC15A2 MAPK14 HEXB FLT3 ADRB2 BLVRA FRZB KCNS3 AQP4 GLA SEMA3A AMY2A POLD4 KCNB1 POLR3H HLA-DRB3 AQP3 CASP6 UPP2 AEBP1 MTOR MMP15 ALDH3B1 NSD1 IL10 ARFGEF2 APOBEC3F CHEK1 MVK CDH11 APH1A FGF4 RARS1 GSK3B PPARGC1B MTHFR PAM NUP43 CDC20 PTEN CD40 MAPK3 AKR7A3 CYP24A1 ARHGAP29 PYDC1 CEP290 DPM1 AP1S1 CYP4F8 ABCB8 APOBEC1 LPL EGLN1 SGCA PPP1R8 ATP8B1 SQSTM1 DCTN2 AP4B1 RSU1 CHRNA3 POLR2B BIRC3 ALG5 AMH PRDX3 MBP AMOT NRAS ATXN7 CDK5R1 SEC22B CCL20 RFC4 JAK3 SLC39A10 GYPC ATP6V0E1 COL15A1 ANXA1 IL6 FFAR4 F5 CCNT2 CARD11 SYN3 FRAT1 CPAP CLEC10A AZU1 SLC9A1 ARHGEF2 GTF2H1 ALDH1A1 THY1 GPD1L ACVR1 GEMIN8 PREX1 COG2 PLCD1 POLA1 CARD14 HSD11B2 NCOR1 EXT1 ATP2C1 NSDHL HIC1 SLC1A4 GBP1 MARK4 VWF TRIP6 DNAI2 HDAC3 IL6ST KCNH1 PPP2R5B GTF2A2 PGRMC1 HFE DFFB ATF6 SLC35A3 PDE7A LNPEP PFKM ADRA2C AMPH CDH5 DPM3 IL15RA MMUT CCNA2 MYO1C PDPK1 MRPS12 CAMK2B SNAPIN HSPG2 CHRNB4 GNB1 SHH AMDHD1 C4A PFKFB2 SIRT4 ALDH5A1 BCL2L10 STX16 ASAH2B ADRA1B PTS SP100 ARHGEF3 AHSG LCMT2 PIGL TBK1 GPC2 NLGN1 DERL2 GHSR ITPR2 IL18BP TMSB4Y GNG12 ARPC5L SHC1 RIGI HLA-DOA ERCC5 MTMR14 TFDP1 BIK MTHFD1 FZD10 IL21 PRKAB2 CHST15 EIF2AK2 INS MAPK1 CHRNG GRB2 SIGIRR AGXT CYP26B1 CLDN18 CD63 DAO C5 HSD3B1 F11 HIF1AN ADAM23 FOXF1 TAF8 AKAP9 HDAC1 LCK KCNQ5 EPGN B3GAT2 ABCD3 HDAC5 ICMT RAPGEF4 EFNB1 CACNA1B ADAMTSL4 AKAP7 RAB9A DBNL ANKH RB1 ATP11B CSF2 FBP2 NR0B1 OR10A7 ADK GNG11 CACNA1A TGFB2 ZBTB16 PROK2 CAMK2A CDC27 COL1A1 CADM1 CD7 FBN1 POLR2K EIF4A3 CALM2 CHRNA7 CDK13 BST2 ZNF675 SERPINB12 BTD MDM2 ERN2 ATRIP TLR9 H2AC14 CCL19 PBRM1 BCAP31 TRPC3 PRIM2 CD3E OPA1 CNTN2 CPQ BCL10 ALK TBX3 TLR4 ALG3 P3H4 MXI1 KIF22 IL7 AGO4 AOC2 BUB1 SUPT16H CCP110 RAD51D DHH TRADD UCHL1 F13A1 P2RX7 MYH10 GNAO1 COQ3 SFTPD ALDOA AQP2 UGT8 GLI1 IFNA21 CHAT CALR ASPA XRCC1 XRCC4
